Gene lists read by software from the paper's tables and supplementary files (Rummagene). Names were converted to human gene symbols, whatever the organism studied; row order is not kept.

Genes (6): C4A C2 C5 C3 C7 C6
Column: fneur-16-1529213.nxml-Table_6-Variable

Paper: PMC11827218
